Paper: PMC13735611
Source: Rummagene, which extracts columns of genes from supplementary tables. Genes are given as human symbols even where the study used another organism, and not in the table's order.

Column: Table1.xlsx-S4_CNV_high_target-target; Table1.xlsx-S5_normal_urothelial-target; Table1.xlsx-S7_normal_tissue-gene_symbol; Table1.xlsx-S9_normal_depth_sensitivity-batch
Genes (13): CD276 CD44 EGFR ERBB2 FOLR1 FOLR2 MET MSLN MUC1 MUC16 NECTIN4 PSCA ROR2

Column: Table1.xlsx-S6_quantile_sensitivity-gene_a
Genes (12): CD276 CD44 EGFR ERBB2 FOLR1 FOLR2 MET MSLN MUC1 MUC16 NECTIN4 PSCA

Column: Table1.xlsx-S6_quantile_sensitivity-gene_b
Genes (12): CD276 CD44 EGFR ERBB2 FOLR1 FOLR2 MET MSLN MUC1 MUC16 PSCA ROR2
